Paper: PMC526187
Source: Rummagene, which extracts columns of genes from supplementary tables. Genes are given as human symbols even where the study used another organism, and not in the table's order.

Column: 1471-2164-5-77.nxml--Locus_Symbol
Caption: linkage group were obtained from the U.S. Meat Animal Research Center (MARC) reference population (22**4**)  Description of previously unpublished radiation hybrid markers placed on the integrated bovine chromosome 15 mapC11ORF15DKK3EIF4G2FLJ11790INPPL1KIAA0750MRPL17PARVAPSMA1RANBP7RNF21ST5STIM1TAF2HUVRAGWEE1ZFP26
Genes (13): DENND2B, DKK3, EIF4G2, INPPL1, IPO7, MRPL17, PARVA, PSMA1, RNF141, STIM1, TAF10, UVRAG, WEE1
